Paper: PMC10876760
Gene lists read by software from the paper's tables and supplementary files (Rummagene). Names were converted to human gene symbols, whatever the organism studied; row order is not kept.

Column: 18_2024_5114_MOESM8_ESM.pdf-0-KBP
Genes (12): ADNP, CDC16, CDC20, DBF4B, EME1, FAM120C, ICAM5, NFKBIB, PML, PPP1CA, SPTBN1, TTC3
